Paper: PMC10768254
Source: Rummagene, which extracts columns of genes from supplementary tables. Genes are given as human symbols even where the study used another organism, and not in the table's order.

Column: 12864_2024_9960_MOESM3_ESM.docx-0-Gene
Caption: China on the CFX96 Touch RT-qPCR System (Bio-Rad, California, USA). All the primers (Table **S1**)  Additional file 3: Table S1: Primers for RT-qPCR analysis
Genes (24): AMH, BRINP2, CCN5, COBLL1, CRHBP, ENPP6, FGFR1, FSCN1, GAPDH, GSN, GSTA2, HSPA4L, IHH, IL17REL, LAMA1, LYAR, NDRG4, NXPH2, PAMR1, ROR2, SCIN, SH3GL3, SPATA6, WNT6
